Paper: PMC7081327
Gene lists read by software from the paper's tables and supplementary files (Rummagene). Names were converted to human gene symbols, whatever the organism studied; row order is not kept.

Column: 41467_2020_15301_MOESM8_ESM.xlsx-Supplementary_Fig_3-Supplementary_Fig_3a; 41467_2020_15301_MOESM8_ESM.xlsx-Supplementary_Fig_3-Unnamed_1
Genes (44): ADAMTS1, ADAMTS12, ADAMTS6, AKAP12, ALPL, AMIGO2, CCN1, CCN2, CHRNB1, COL8A1, CYGB, DERL3, DLC1, E2F1, EDN1, EPHA4, ETS1, FLNC, FOXL2NB, FOXQ1, GNB3, GREM1, HAS2, HHIP, JPH1, LIMCH1, LOX, LOXL3, MYBL1, NFKBIE, OCLN, PDE1C, PLCB4, PLOD2, PTX3, RIMS2, SEMA3D, SLC4A4, SMURF2, SYBU, TCF7L1, THBS1, TMEM125, TREML2

Column: 41467_2020_15301_MOESM8_ESM.xlsx-Supplementary_Fig_3-Supplementary_Fig_3a_1
Genes (294): ACD, ACTA1, ADAMTS1, ADAMTS6, ADAMTSL1, AGAP2, AIF1L, AKAP12, AKAP7, ALDH1A3, ALPL, AMIGO2, AMOTL2, ANK2, ANKUB1, ANLN, ANO1, APOM, ARHGAP22, ARHGAP26, ARHGAP29, ARHGDIB, ARHGEF10, ARHGEF2, ARK2C, ARL6IP1, ARRB2, ARTN, AURKB, AXL, BCAM, BEND7, BICC1, BOP1, BORA, BRIP1, BUB1, C12orf60, CAMK4, CCDC150, CCDC77, CCN1, CCN2, CDC25C, CDCA3, CDH11, CENPF, CEP128, CFAP251, CHAC2, CHAF1A, CHRNA5, CHRNB1, CIT, CKS1B, CMIP, CNN2, COL13A1, COL8A1, COMMD1, CORO1A, CORO2B, CREB5, CSRP2, CXCL16, CYFIP2, CYGB, DAB2, DDAH1, DDIT3, DDN, DDX59, DERL3, DHODH, DIAPH3, DLC1, DLL1, DMC1, DNA2, DNAJC6, DOCK2, DOK7, DONSON, DTL, DUSP5, DUSP9, E2F1, E2F8, ECT2, EDN1, ENOPH1, EPHA2, EREG, ETS1, FANCD2, FANCM, FAT4, FBN2, FBXL14, FLNC, FNDC1, FOSL1, FOXF2, FOXQ1, FRMD5, FST, FUT1, FZD5, GAS2L3, GDAP1, GLCCI1, GLIS3, GLYCTK, GMPPB, GNL1, GRAMD2A, GREM1, GRK2, GRK6, H2AX, HAS2, HAUS7, HBEGF, HDDC3, HDGF, HHIP, HIRIP3, HMGA1, HMGN2, HROB, HSD17B8, HTR1D, IFFO1, INPP5J, INSYN2B, ITGBL1, ITPRIPL1, JPH1, KHK, KIF14, KIF15, KIF18A, KIF24, KIF4A, KNTC1, KRT18, LAT2, LCN2, LEF1, LFNG, LIMCH1, LIPE, LOX, LOXL3, LRIG1, LTAP1, MACROD1, MACROH2A1, MANF, MAP2, MAPKAPK2, MCM4, MECOM, MITF, MLXIPL, MTBP, MTHFD2, MYADM, MYBL1, MYO19, NAT10, NCAPD2, NEMP1, NEXN, NFIX, NFKBIE, NGF, NHSL2, NID2, NMNAT2, NNMT, NOLC1, NRG1, NRK, NRP1, NTM, NTNG1, NUDCD1, NUP43, NXPH2, NXPH4, OCLN, PALM2AKAP2, PAPSS2, PCDH7, PDCD2L, PDE1C, PDLIM2, PEAR1, PHB2, PLCB2, PLCB4, PLEKHA6, PLOD2, PLS1, POLA1, POLE2, POLR1G, POLR1H, POPDC2, POU2F2, PPCDC, PPP1R3E, PRC1, PRCD, PRIM2, PRR11, PTX3, PXYLP1, RACGAP1, RAD54B, RAI14, RANGAP1, RAPGEF3, RASA4, RASGRF1, RASGRP2, RBMS2, RGMB, RRAS2, RRM1, RWDD2A, SAMD12, SCML2, SDK1, SEMA3D, SH2D5, SH3BGRL2, SH3BP4, SIX4, SKP2, SLC10A6, SLC11A2, SLC25A22, SLC39A8, SLC48A1, SLC4A4, SLC7A11, SLC7A7, SLC8A1, SLIT2, SLIT3, SMURF2, SOX6, SPTB, ST3GAL3, STC2, SYBU, SYT1, TAGLN, TCF19, TCF7L1, TEAD4, TEDC1, TFAP4, TGFB2, THBS1, TINAGL1, TLN2, TMEM125, TMEM38B, TMPO, TNFAIP1, TNFSF4, TOMM40, TRAIP, TREML2, TSLP, TSPAN2, TSPYL4, USP13, VEPH1, VRK1, WDPCP, WDR76, WNT5B, WTIP, WWOX, ZNF214, ZNF219, ZNF26, ZNF367, ZNF48, ZNRF3

Column: 41467_2020_15301_MOESM8_ESM.xlsx-Supplementary_Fig_3-Unnamed_18
Genes (292): ACD, ACTA1, ADAMTS1, ADAMTS6, ADAMTSL1, AGAP2, AIF1L, AKAP12, AKAP7, ALDH1A3, ALPL, AMIGO2, AMOTL2, ANK2, ANKUB1, ANLN, ANO1, APOM, ARHGAP22, ARHGAP26, ARHGAP29, ARHGDIB, ARHGEF10, ARHGEF2, ARK2C, ARL6IP1, ARRB2, ARTN, AURKB, AXL, BCAM, BEND7, BICC1, BORA, BRIP1, BUB1, C12orf60, CAMK4, CCDC150, CCDC77, CCN1, CCN2, CDC25C, CDCA3, CDH11, CENPF, CENPX, CEP128, CFAP251, CHAC2, CHAF1A, CHRNA5, CHRNB1, CIT, CKS1B, CMIP, CNN2, COL13A1, COL8A1, COMMD1, CORO1A, CORO2B, CREB5, CSRP2, CXCL16, CYFIP2, CYGB, DAB2, DDAH1, DDIT3, DDN, DDX59, DERL3, DHODH, DIAPH3, DLC1, DLL1, DMC1, DNA2, DNAJC6, DOCK2, DOK7, DONSON, DTL, DUSP5, DUSP9, E2F1, E2F8, ECT2, EDN1, ENOPH1, EPHA2, EREG, ETS1, FANCD2, FANCM, FAT4, FBN2, FBXL14, FLNC, FNDC1, FOSL1, FOXF2, FOXQ1, FRMD5, FST, FUT1, FZD5, GAS2L3, GDAP1, GLCCI1, GLIS3, GLYCTK, GMPPB, GNL1, GRAMD2A, GREM1, GRK2, GRK6, H2AX, HAS2, HAUS7, HBEGF, HDDC3, HDGF, HHIP, HIRIP3, HMGA1, HMGN2, HROB, HSD17B8, HTR1D, IFFO1, INPP5J, INSYN2B, ITGBL1, ITPRIPL1, JPH1, KHK, KIF14, KIF15, KIF18A, KIF24, KIF4A, KNTC1, KRT18, LAT2, LCN2, LEF1, LFNG, LIMCH1, LIPE, LOX, LOXL3, LRIG1, LTAP1, MACROD1, MACROH2A1, MANF, MAP2, MAPKAPK2, MCM4, MECOM, MITF, MLXIPL, MTBP, MTHFD2, MYADM, MYBL1, NAT10, NCAPD2, NEMP1, NEXN, NFIX, NFKBIE, NGF, NHSL2, NID2, NMNAT2, NNMT, NOLC1, NRG1, NRK, NRP1, NTM, NTNG1, NUDCD1, NUP43, NXPH2, NXPH4, OCLN, PAPSS2, PCDH7, PDCD2L, PDE1C, PDLIM2, PEAR1, PHB2, PLCB2, PLCB4, PLEKHA6, PLOD2, PLS1, POLA1, POLE2, POLR1G, POLR1H, POPDC2, POU2F2, PPCDC, PPP1R3E, PRC1, PRCD, PRIM2, PRR11, PTX3, PXYLP1, RACGAP1, RAD54B, RAI14, RANGAP1, RAPGEF3, RASA4, RASGRF1, RASGRP2, RBMS2, RGMB, RRAS2, RRM1, RWDD2A, SAMD12, SCML2, SDK1, SEMA3D, SH2D5, SH3BGRL2, SH3BP4, SIX4, SKP2, SLC10A6, SLC11A2, SLC25A22, SLC39A8, SLC48A1, SLC4A4, SLC7A11, SLC7A7, SLC8A1, SLIT2, SLIT3, SMURF2, SOX6, SPTB, ST3GAL3, STC2, SYBU, SYT1, TAGLN, TCF19, TCF7L1, TEAD4, TEDC1, TFAP4, TGFB2, THBS1, TINAGL1, TLN2, TMEM125, TMEM38B, TMPO, TNFAIP1, TNFSF4, TOMM40, TRAIP, TREML2, TSLP, TSPAN2, TSPYL4, USP13, VEPH1, VRK1, WDPCP, WDR76, WNT5B, WTIP, WWOX, ZNF214, ZNF219, ZNF26, ZNF367, ZNF48, ZNRF3

Column: 41467_2020_15301_MOESM8_ESM.xlsx-Supplementary_Fig_3-Supplementary_Fig_3b
Genes (83): ACOT11, ALOX12B, ARHGEF37, ARRB1, ARSI, ASB2, ATP2B4, BTBD8, COL2A1, CRABP2, CSPG4, CTTNBP2, CYP1B1, DEPP1, DPP4, DYSF, EDNRA, EFNA3, FGFR3, FOS, FOXN1, GNAO1, GPR68, GPSM3, GRHL3, GRIP1, H2BC21, HOXA4, IGFBP6, IL11RA, ITGB6, ITGB8, KCNAB2, KREMEN2, LGR6, MAF, MMRN2, MN1, MSC, MTSS1, MUC1, MXD4, NEFM, NOL4L, OLFML2A, OVOL1, P4HA3, PAK6, PALMD, PCDHGC5, PFKFB4, PGF, PLEKHA7, PNRC1, POU3F1, PPFIA4, PRRT2, RAB27B, RAPGEFL1, RARG, RASSF4, RRAD, RTL9, RTN4RL1, SCG5, SESN3, SIRT4, SNCG, SPON2, ST8SIA1, STON2, SULF1, SYT7, TFEB, TMEM79, TPRG1, TSHZ2, VANGL2, VAV3, WNT10A, YPEL2, ZBTB7C, ZNF608

Column: 41467_2020_15301_MOESM8_ESM.xlsx-Supplementary_Fig_3-Unnamed_35
Genes (81): ACOT11, ALOX12B, ARHGEF37, ARRB1, ARSI, ASB2, ATP2B4, COL2A1, CRABP2, CSPG4, CTTNBP2, CYP1B1, DEPP1, DPP4, DYSF, EDNRA, EFNA3, FGFR3, FOS, FOXN1, GNAO1, GPR68, GPSM3, GRHL3, GRIP1, H2BC21, HOXA4, IGFBP6, IL11RA, ITGB6, ITGB8, KCNAB2, KREMEN2, LGR6, MAF, MMRN2, MN1, MSC, MTSS1, MUC1, MXD4, NEFM, NOL4L, OLFML2A, OVOL1, P4HA3, PALMD, PCDHGC5, PFKFB4, PGF, PLEKHA7, PNRC1, POU3F1, PPFIA4, PRRT2, RAB27B, RAPGEFL1, RARG, RASSF4, RRAD, RTL9, RTN4RL1, SCG5, SESN3, SIRT4, SNCG, SPON2, ST8SIA1, STON2, SULF1, SYT7, TFEB, TMEM79, TPRG1, TSHZ2, VANGL2, VAV3, WNT10A, YPEL2, ZBTB7C, ZNF608

Column: 41467_2020_15301_MOESM8_ESM.xlsx-Supplementary_Fig_3-Supplementary_Fig_3b_1
Genes (344): ABCB6, ABCD1, ABHD15, ACAP3, ACOT11, ACSL6, ACVR1C, ADAM19, ADGRB2, ADGRF4, ADRA1B, ALOX12B, AMY2B, ANK3, AOPEP, ARHGEF25, ARHGEF37, ARL15, ARNT2, ARRDC4, ARSI, ASB2, ATL1, ATP1A1, ATP2A3, ATP2B4, ATXN1, AVIL, B3GALT4, B3GNT2, B3GNT5, BCL11A, BFSP1, BHLHE41, BICDL1, BIRC3, BMP1, C11orf52, CAB39L, CADM4, CADPS, CASTOR1, CBLN3, CD82, CDC42BPG, CDH16, CELSR2, CFAP20DC, CGN, CHODL, CLEC16A, CLIC1, CNKSR3, CNTN1, CNTNAP4, COL1A1, COL21A1, COL22A1, COL2A1, COL5A1, COL5A2, CPE, CRABP2, CRCT1, CRLF1, CRYAB, CSMD3, CSPG4, CTSK, CTTNBP2, CYP1B1, CYP26B1, DACT1, DBP, DDAH2, DENND2C, DEPP1, DGAT2, DHRS1, DIXDC1, DLX5, DNASE1L2, DPP4, DSG1, DSP, DST, DTNA, DUOX2, DYRK1B, DYSF, EDN2, EDNRA, EFNA1, EFNA3, EFNA4, EGLN3, EML1, EPHB2, EPHB3, ERBB3, ERG, ESPN, FAM171A2, FBLN1, FBXO32, FBXW7, FGFR3, FHIP1A, FOS, FOXN1, FSTL4, FZD4, FZD8, GDNF, GDPD3, GGN, GIPR, GLI3, GNAO1, GNG2, GPR143, GPR68, GPRC5C, GRHL1, GRHL3, GRIP1, GRK4, GXYLT2, H2BC21, H3C4, HDAC5, HEPHL1, HIC2, HOPX, HOXC6, HSD11B1L, HSD17B14, HSD3B7, HTRA1, HYAL3, IGFBP6, IGSF9, IL11RA, IL17RD, INAVA, IRX4, ITGA5, ITGB6, ITGB8, JARID2, KALRN, KCND3, KCNJ15, KDM3A, KIFC1, KITLG, KLF11, KLHL24, KLK9, KREMEN2, KRT13, KYNU, LBH, LDLRAP1, LGR6, LTB4R2, LYPD6B, MAF, MAN1A1, MAP4K4, MAPK10, MCTP1, MDC1, METRNL, MEX3B, MFAP2, MFSD11, MMRN2, MN1, MSC, MT1X, MTSS1, MUC1, MXD4, MXI1, MYLIP, MYLK, MYO1B, MYO3B, MYO7A, NATD1, NBEAL2, NDRG1, NDRG2, NEBL, NEFL, NEFM, NFASC, NOL4L, NOX5, OAZ3, OLFML2A, OSBP2, OVOL1, P3H2, P4HA2, P4HA3, PAG1, PAK6, PALMD, PBX1, PBXIP1, PCDH10, PCDHGA10, PCDHGC5, PDE2A, PDE7A, PFKFB4, PGF, PIK3C2B, PKIA, PLA2G4E, PLD1, PLEKHA7, PLEKHG5, PLEKHO1, PLIN4, PLPP3, PLXDC2, PLXNB1, PNRC1, POF1B, POLN, POU3F1, PPARGC1B, PPFIA4, PPM1L, PPT2, PRDM1, PRICKLE2, PRKG1, PRRC2A, PRRG4, PRX, RAB27B, RAPGEF5, RAPGEFL1, RARG, RCOR2, RHBDL1, RHCG, RHOBTB1, RORA, RRAD, RRAGC, RTKN2, RTL5, RTN4RL1, RYR1, SACK1F, SBSN, SCG5, SDCBP2, SEC14L2, SEMA3C, SESN3, SFRP1, SFXN5, SHC4, SHROOM2, SIRT4, SLC22A3, SLC27A3, SLC44A3, SLC6A20, SLC7A8, SLCO2A1, SLCO3A1, SLITRK5, SNCG, SOD2, SORT1, SPACA9, SPOCK1, SPON2, SRRM3, SSBP2, SSPN, ST3GAL6, ST8SIA1, STC1, STON2, STRADB, SULF1, SYNE2, SYPL1, SYT7, SYT8, SYTL2, TCAF2, TCF4, TFCP2L1, TFEB, TGFBI, TGM1, TIAM2, TIPE3, TLE4, TLL1, TMEM131L, TMEM79, TMEM86A, TMPRSS13, TNFRSF21, TNFSF14, TNIK, TNNI2, TNS1, TPRG1, TRERF1, TRIB2, TSHZ2, TTC21A, TTLL3, TXNIP, UCN2, VANGL2, VAV3, WHRN, WNT10A, WNT3A, YPEL2, ZBED5, ZBTB1, ZBTB7C, ZC3H12C, ZFHX4, ZNF254, ZNF395, ZNF467, ZNF608, ZNF713, ZNF821, ZSWIM4

Column: 41467_2020_15301_MOESM8_ESM.xlsx-Supplementary_Fig_3-Unnamed_52
Genes (340): ABCB6, ABCD1, ABHD15, ACAP3, ACOT11, ACSL6, ACVR1C, ADAM19, ADGRB2, ADGRF4, ADRA1B, ALOX12B, AMY2B, ANK3, AOPEP, ARHGEF25, ARHGEF37, ARL15, ARNT2, ARRDC4, ARSI, ASB2, ATL1, ATP1A1, ATP2A3, ATP2B4, ATXN1, AVIL, B3GALT4, B3GNT2, B3GNT5, BCL11A, BFSP1, BHLHE41, BICDL1, BIRC3, BMP1, C11orf52, CAB39L, CADM4, CADPS, CASTOR1, CBLN3, CD82, CDC42BPG, CDH16, CELSR2, CFAP20DC, CGN, CHODL, CLEC16A, CLIC1, CNKSR3, CNTN1, CNTNAP4, COL1A1, COL21A1, COL22A1, COL2A1, COL5A1, COL5A2, CPE, CRABP2, CRCT1, CRLF1, CRYAB, CSMD3, CSPG4, CTSK, CTTNBP2, CYP1B1, CYP26B1, DACT1, DBP, DDAH2, DENND2C, DEPP1, DGAT2, DHRS1, DIXDC1, DLX5, DNASE1L2, DPP4, DSG1, DSP, DST, DTNA, DUOX2, DYRK1B, DYSF, EDN2, EDNRA, EFNA1, EFNA3, EFNA4, EGLN3, EML1, EPHB2, EPHB3, ERBB3, ERG, ESPN, FAM171A2, FBLN1, FBXO32, FBXW7, FGFR3, FHIP1A, FOS, FOXN1, FSTL4, FZD4, FZD8, GDNF, GDPD3, GGN, GIPR, GLI3, GNAO1, GNG2, GPR143, GPR68, GPRC5C, GRHL1, GRHL3, GRIP1, GRK4, GXYLT2, H2BC21, H3C4, HDAC5, HEPHL1, HIC2, HOPX, HOXC6, HSD11B1L, HSD17B14, HSD3B7, HTRA1, HYAL3, IGFBP6, IGSF9, IL11RA, IL17RD, INAVA, IRX4, ITGA5, ITGB6, ITGB8, JARID2, KALRN, KCND3, KCNJ15, KDM3A, KIFC1, KITLG, KLF11, KLHL24, KLK9, KREMEN2, KRT13, KYNU, LBH, LDLRAP1, LGR6, LTB4R2, LYPD6B, MAF, MAN1A1, MAP4K4, MAPK10, MARCHF3, MCTP1, MDC1, METRNL, MEX3B, MFAP2, MFSD11, MMRN2, MN1, MSC, MT1X, MTSS1, MUC1, MXD4, MXI1, MYLIP, MYLK, MYO1B, MYO3B, MYO7A, NBEAL2, NDRG1, NDRG2, NEBL, NEFM, NFASC, NOL4L, OAZ3, OLFML2A, OSBP2, OVOL1, P3H2, P4HA2, P4HA3, PAG1, PALMD, PBX1, PBXIP1, PCDH10, PCDHGA10, PCDHGC5, PDE2A, PDE7A, PFKFB4, PGF, PIK3C2B, PKIA, PLA2G4E, PLD1, PLEKHA7, PLEKHG5, PLEKHO1, PLIN4, PLPP3, PLXDC2, PLXNB1, PNRC1, POF1B, POLN, POU3F1, PPARGC1B, PPFIA4, PPM1L, PPT2, PRDM1, PRICKLE2, PRKG1, PRRC2A, PRRG4, PRX, RAB27B, RAPGEF5, RAPGEFL1, RARG, RCOR2, RHBDL1, RHCG, RHOBTB1, RORA, RRAD, RRAGC, RTKN2, RTL5, RTN4RL1, RYR1, SACK1F, SBSN, SCG5, SDCBP2, SEC14L2, SEMA3C, SEPTIN4, SESN3, SFRP1, SFXN5, SHC4, SHROOM2, SIRT4, SLC22A3, SLC27A3, SLC44A3, SLC6A20, SLC7A8, SLCO2A1, SLCO3A1, SLITRK5, SNCG, SORT1, SPACA9, SPOCK1, SPON2, SRRM3, SSBP2, SSPN, ST3GAL6, ST8SIA1, STC1, STON2, STRADB, SULF1, SYNE2, SYPL1, SYT7, SYT8, SYTL2, TCAF2, TCF4, TFCP2L1, TFEB, TGFBI, TGM1, TIAM2, TIPE3, TLE4, TLL1, TMEM131L, TMEM79, TMEM86A, TMPRSS13, TNFRSF21, TNFSF14, TNIK, TNNI2, TNS1, TPRG1, TRERF1, TRIB2, TSHZ2, TTC21A, TTLL3, UCN2, VANGL2, VAV3, WHRN, WNT10A, WNT3A, YPEL2, ZBED5, ZBTB1, ZBTB7C, ZC3H12C, ZFHX4, ZNF254, ZNF395, ZNF467, ZNF608, ZNF713, ZNF821, ZSWIM4

Column: 41467_2020_15301_MOESM8_ESM.xlsx-Supplementary_Fig_3-Supplementary_Fig_3c; 41467_2020_15301_MOESM8_ESM.xlsx-Supplementary_Fig_3-Supplementary_Fig_3d
Genes (63): ARID3A, CEBPA, CREB1, CTCF, E2F1, EBF1, ELF5, ELK1, ELK4, ESR1, ESR2, FEV, FOXA1, FOXD1, FOXF2, FOXI1, FOXO3, GABPA, HINFP, HLF, HNF1A, HNF1B, HNF4A, HOXA5, INSM1, IRF1, IRF2, JUN, MAX, MEF2A, NFATC2, NFE2L2, NFIL3, NFKB1, NFYA, NHLH1, NKX3-1, NR2F1, NR3C1, NR4A2, PBX1, PLAG1, PPARG, REL, RELA, REST, RREB1, RUNX1, SOX9, SP1, SPI1, SPIB, SRF, SRY, STAT1, TBP, TBXT, TEAD1, TP53, USF1, YY1, ZEB1, ZNF354C
